Source: Rummagene, which extracts columns of genes from supplementary tables. Genes are given as human symbols even where the study used another organism, and not in the table's order.

Genes (14): ACKR3 CCR1 CCR10 CCR3 CCR4 CCR5 CCR6 CCR7 CX3CR1 CXCR1 CXCR2 CXCR3 CXCR4 CXCR6
Column: v1.xml-Table_1-Chemokine_Receptor

Paper: PMC13132155
